Paper: PMC9303759
Source: Rummagene, which extracts columns of genes from supplementary tables. Genes are given as human symbols even where the study used another organism, and not in the table's order.

Column: SHIL-44-308.nxml--ID; SHIL-44-308.nxml--Couple_ID
Caption: All couples had at least one consultation and interview. In Table **3**  Outcomes of study participantsC1C2C3C4C5C6C7C8C9C10C11C12C13C15
Genes (10): PLAC8 SUPT20H C7 C3 C2 C12orf57 C9 C6 C4A C5
